Source: Rummagene, which extracts columns of genes from supplementary tables. Genes are given as human symbols even where the study used another organism, and not in the table's order.

Genes (46): AGTR1, AKR1C3, CHGA, CHGB, CYB5A, CYP11A1, CYP11B1, CYP11B2, CYP17A1, CYP21A2, DAB2, DACH1, DBH, DDC, FDX1, FDXR, FGG, GSTA1, HSD3B2, LDLR, LEF1, MC2R, MRAP, NCAM1, NPNT, NR0B1, NR5A1, NRCAM, NRP1, PAPSS2, PCP4, PNMT, POR, SCARB1, SCG2, SHH, SLC18A1, SLC27A2, SRD5A1, STAR, SULT2A1, SYP, TH, TSPAN12, VSNL1, WNT4
Column: mmc11.docx-1-Protein

Genes (16): CYB5A, CYP11A1, CYP11B1, CYP11B2, CYP17A1, CYP21A2, CYP3A7, DLK1, FRZB, HSD3B2, IGF2, MC2R, MRAP, SFRP1, STAR, SULT2A1
Column: mmc11.docx-7-Protein

Paper: PMC13676720
